Paper: PMC6203762
Gene lists read by software from the paper's tables and supplementary files (Rummagene). Names were converted to human gene symbols, whatever the organism studied; row order is not kept.

Column: 41416_2018_288_MOESM8_ESM.docx-0-Genes
Caption: analysis was carried out using specific oligonucleotides for the genes listed in Supplementary Table **1**  Supplementary Table 1
Genes (5): GAPDH SESN1 SESN2 TP53 UCP2
